Paper: PMC6365686
Source: Rummagene, which extracts columns of genes from supplementary tables. Genes are given as human symbols even where the study used another organism, and not in the table's order.

Column: or-41-03-1827.nxml--Gene
Caption: All primers were synthesized by Takara Bio, Inc., and the sequences are presented in **Table II**  Primer sequences for the quantitative polymerase chain reactionWDR66PTENCDH1VIMALDH1OCT4NANOGSOX2ZEB1ZEB2TGFB1GAPDH
Genes (12): ALDH1A1, CDH1, CFAP251, GAPDH, NANOG, POU5F1, PTEN, SOX2, TGFB1, VIM, ZEB1, ZEB2
